Paper: PMC12766799
Gene lists read by software from the paper's tables and supplementary files (Rummagene). Names were converted to human gene symbols, whatever the organism studied; row order is not kept.

Column: jitc-13-12-s009.docx-0-Human
Genes (20): CMTM6, IFNA1, IL11, TNF, CXCL1, CCL3, MAVS, IL6, CXCL10, CCL5, IL1B, IL18, IFNB1, CXCL9, IFIT1, CXCL8, CSF2, CCL4, ISG15, CXCL11
